Paper: PMC11354857
Source: Rummagene, which extracts columns of genes from supplementary tables. Genes are given as human symbols even where the study used another organism, and not in the table's order.

Column: ijms-25-08799.nxml-Table_4-Gene_Names
Genes (17): AHNAK, ANXA1, APOA2, BPIFA2, CSTB, FGA, FGB, GAPDH, GSTP1, HSPB1, S100A8, S100A9, SERPINA1, TGM3, TMSB4X, TPI1, VIM
